Source: Rummagene, which extracts columns of genes from supplementary tables. Genes are given as human symbols even where the study used another organism, and not in the table's order.

Genes (5): GAPDH, MICA, MICB, TCEAL1, ULBP1
Column: etm-29-04-12822.nxml-Table_I-Gene_name

Paper: PMC11843192
